Paper: PMC12062277
Source: Rummagene, which extracts columns of genes from supplementary tables. Genes are given as human symbols even where the study used another organism, and not in the table's order.

Column: 41540_2025_Article_519.nxml-Table_2-Gene_proteins
Genes (20): GIPR PRKCD FLNA IQGAP3 ADCYAP1 TAC1 FLT1 LTF GFAP CD44 MDK IL1B VGF APP APOE GJA1 ICAM1 LGMN PTN NTN1
